Paper: PMC10291479
Gene lists read by software from the paper's tables and supplementary files (Rummagene). Names were converted to human gene symbols, whatever the organism studied; row order is not kept.

Column: mmc2.xlsx-Table_S1-Ensembl; mmc2.xlsx-Table_S1-Approved_gene_symbol
Caption: manifold approximation and projection (UMAP) and T-SNE graphs, have been obtained for 178 genes (**Table S1**)  Table S1 List of 178 genes encoding serine proteases expressed in CD34+ bone marrow cells according to scRNA-seq data by Setty et al. (available through the “Human Cell Atlas Data Portal”, https://data.humancellatlas.org/explore/projects/091cf.39b-01bc-42e5-9437-f419a66c8a45) related to Figure 5
Genes (178): ABHD10, ABHD12, ABHD12B, ABHD13, ABHD14A, ABHD14B, ABHD16A, ABHD17A, ABHD17B, ABHD17C, ABHD4, ABHD6, ABHD8, ACHE, ACOT1, ACOT2, ACOT4, ACR, AFMID, APEH, AZU1, BAAT, BPHL, C1R, C1RL, C1S, C2, CEL, CELA1, CELA2A, CELA3A, CELA3B, CES1, CES2, CES3, CES4A, CFB, CFD, CFI, CLPP, CMA1, CORIN, CPVL, CTRB1, CTRC, CTRL, CTSA, CTSG, DPP10, DPP4, DPP6, DPP7, DPP8, DPP9, ELANE, ENDOU, EPHX1, EPHX2, EPHX3, EPHX4, ESD, F12, F2, F7, FAM111A, FAM111B, FURIN, GZMA, GZMB, GZMH, GZMK, GZMM, HGF, HGFAC, HP, HPN, HPR, HTRA1, HTRA2, HTRA3, HTRA4, IMMP1L, IMMP2L, KLK1, KLK10, KLK11, KLK2, KLK7, KLKB1, LACTB, LIPA, LIPE, LIPJ, LONP1, LONP2, LYPLA1, LYPLA2, MASP1, MASP2, MBTPS1, MELTF, MEST, MGLL, MST1, MYRF, NCEH1, NDRG1, NDRG3, NDRG4, NLGN2, NLGN3, NLGN4X, NLGN4Y, NUP98, OVCH2, PARL, PCSK1, PCSK2, PCSK4, PCSK5, PCSK6, PCSK7, PCSK9, PLAT, PLG, PPME1, PRCP, PREP, PREPL, PROC, PRSS1, PRSS2, PRSS21, PRSS23, PRSS27, PRSS3, PRSS36, PRSS50, PRSS53, PRSS55, PRSS56, PRSS57, PRSS8, PRTN3, RHBDD1, RHBDD2, RHBDD3, RHBDF1, RHBDF2, RHBDL1, RHBDL2, RHBDL3, SCPEP1, SEC11A, SEC11C, SERHL2, ST14, STEAP1, TEX30, TF, TG, TMPRSS11A, TMPRSS11B, TMPRSS12, TMPRSS13, TMPRSS2, TMPRSS3, TMPRSS4, TMPRSS5, TMPRSS7, TMPRSS9, TPP1, TPP2, TPSAB1, TPSB2, TPSD1, TPSG1, TYSND1

Column: mmc2.xlsx-Table_S1-Previous_symbols
Genes (51): ABHD12, ABHD12B, ABHD13, ABHD16A, ABHD17C, ACHE, BPHL, CELA1, CELA3A, CELA3B, CES4A, CFD, CTRB1, ELANE, EPHX1, EPHX3, EPHX4, GZMH, HGF, HTRA1, HTRA2, IMMP1L, IMMP2L, KLK11, KLK3, KLK7, LACTB, LIPJ, LONP1, MASP2, MELTF, MYRF, NCEH1, NDRG1, NLGN4X, PARL, PCSK1, PCSK2, PCSK6, PCSK9, PRSS3, RHBDD2, RHBDD3, RHBDF1, RHBDL1, SEC11A, SEC11C, ST14, STEAP1, TEX30, TMPRSS13

Column: mmc3.xlsx-Table_S2-Gene_name
Caption: proteases (PRSSs) were selected: PRSS2, PRSS57, PRSS27, DPP7, and PLAT (for detailed data see **Table S2**)  Table S2 List of potential target proteases expressed in Hematopoietic Stem Cells (first column) at a level higher than 5% of SPINK2 value (>31 CPM) related to Figure 5
Genes (6): DPP7, PLAT, PRSS2, PRSS27, PRSS57, TF
